Paper: PMC5984031
Source: Rummagene, which extracts columns of genes from supplementary tables. Genes are given as human symbols even where the study used another organism, and not in the table's order.

Column: iovs-59-06-33_s01.xlsx-Supp_Table_1-Supplemental_Table_1_List_of_differentially_expressed_coding_RNAs_in_keratoconus-affected_human_corneas_vs_normal_controls
Caption: ≤ 0.05, we identified 436 differentially expressed coding RNAs (159 upregulated and 277 downregulated; **Supplementary Table S1**)  Click here for additional data file
Genes (425): SPRR2A, RAB31, COL8A1, BICDL2, AGPAT3, TGM1, F2RL3, BLTP2, PLPP3, NGFR, UGT8, N4BP3, GALNS, TXK, GRAP2, SLC35E2B, NECTIN1, ANGPTL7, SLC36A1, RRAGD, IRS1, NUDT4, TXNIP, CEBPD, MYOC, BHLHE40, SLC9A7, LCN2, FMOD, ID4, SLC26A4, OPA3, CA12, MROH6, ZMIZ1, RAB32, DAB2IP, RAB11FIP4, IFITM3, BCL3, P2RY1, UQCRQ, DLL1, HLA-DRA, OTUB2, CEACAM7, CRISPLD2, H1-2, CEP170B, EGR1, ELOVL5, MC3R, JUN, ETS2, C11orf96, ARL4A, KLF11, CBX6, CHST7, NRG4, PLGLB2, GPM6B, CACNA1D, NCS1, KRT16, PLEKHH3, PPP1R3B, STMN3, MAP3K5, GPSM2, ULBP1, RTN4RL1, KLF2, USH1G, CFB, ZBTB16, ADM, ANO6, SPON1, TRIB2, DDIT4, TRPV3, TGFBR3, TIMP3, P4HA1, SERPINF1, CYP24A1, C2CD2L, RHOBTB3, CPLX2, C12orf57, CYP27A1, MROH1, VSIG2, VEGFA, CPE, IGFBP4, SOX7, PIK3IP1, CCN2, TRIM66, TIMP1, SLC35F2, SEMA6A, CAVIN2, TMEM47, IRF2BP2, APOD, CPAMD8, CYP27C1, CA3, KIFC3, ALOX5, IFITM2, BAG1, SLC2A1, FIBIN, MNMIP1, SAA1, S100A2, SFRP1, FBL, ADAD2, PLXNA1, ID3, IFI16, SOCS3, CNTN1, GPR153, ACKR3, CCND2, SLC45A4, LIMA1, GLIS3, KRT3, CDC42BPG, STC1, ARMCX3, C3, LGALSL, ZEB2, CFH, F2R, OVOL1, LIFR, F3, NOP53, STK39, MARCKSL1, ELF3, NACC2, CD248, HILPDA, SLC34A2, PLIN2, DPY19L1, CHST2, PSD4, SLC7A5, MAVS, PPP1R3C, PTPRZ1, GPNMB, DOCK3, PALM2AKAP2, THOC5, KRT13, TNFRSF10D, CNN3, MTCL2, MAOA, MICAL2, FOXK1, DBNL, DEGS1, WNT9A, HRH1, FSTL1, SLC6A8, SCNN1G, GPX3, IGSF9, ICOSLG, MGP, TNNI2, DOCK6, PCP4L1, H1-10, ZXDC, FGF10, E2F7, IVNS1ABP, ECHDC2, SLC1A4, ANXA11, CHST3, SEMA3E, FTL, ARRDC3, PLP1, PITPNM3, ANKRD52, KCTD8, CD14, CDH2, RXRA, ADAMTS14, EFNA1, DKK4, TSC22D1, STK35, PDE4C, UNC5B, ACSS3, AQP3, H1-3, NFKBIA, SRPX2, A2M, LAPTM5, BNIPL, POLR1A, CITED2, KRT78, LYN, IRX3, NOG, SPRING1, VLDLR, ZNF703, ATP1A1, S100A9, DCT, HSD17B2, FZD8, SYNPO, CLIC4, NPR3, TMEM184A, CLEC2B, KLF10, NRN1, PRSS23, PIGR, LTBP2, MUC22, EPPK1, CDC42EP5, ARID5B, MPRIP, FHDC1, NUPR1, KLF9, RGS2, STIMATE, PRXL2A, CAPN15, FKBP5, AQP5, DPYSL3, UNC119B, SLC4A4, OTULINL, CTSL, EPN3, HR, ERICH1, TSC22D3, FBLN1, SLPI, PDK4, KLHL29, ZNF681, P3H2, SPARCL1, HSPH1, SLC40A1, PLXNA2, ZNF714, HLA-DRB1, CYP2S1, SLC6A6, BIRC3, FUS, TRPM3, RGL1, SVEP1, NOS2, IGFBP3, CADM3, APOE, IBA57, DPYSL2, EGLN3, PRELP, PLEKHN1, DHRS3, CACNA2D1, MZF1, CD83, CYTL1, PTPRM, PMP22, GMPR, NTNG1, SBF1, IGFBP5, HDAC4, EMX2, C1R, PRICKLE2, BTG3, TRAF3, ITM2C, SOX9, TSPAN6, C6orf132, TRNP1, ABHD17A, SLC35C1, TF, ENPP5, EHD3, KRT19, SIGLEC15, DPYD, HLA-DRB5, KRT15, KRT6A, NDST1, PHACTR1, RGS7BP, MAL, TEF, ENPP1, P2RY2, SGK1, TNS1, KLHL36, COL8A2, PRKAA2, CLN8, MAP3K9, COTL1, ARHGAP24, ALOX15B, MT2A, SOD2, MSN, CYYR1, POP1, GSTO1, PCSK7, CELSR1, TOMM7, COL5A3, ABCC10, CEACAM6, ARHGAP40, ALS2CL, SESTD1, PITX2, UBALD2, FAM53B, ZCCHC24, QRICH2, UST, TOM1L2, FASTK, LGALS9C, GAS6, IFITM1, RGS5, NINJ1, PCDH7, KREMEN1, VWF, BNIP3, UBE3D, PDXK, DDX60, PFDN5, GALNT15, RRM2B, NIPAL3, KDM3A, ADAMTS1, KRT4, PAPLN, CELSR2, VAPB, SERPING1, FAM89A, AHNAK2, PAPPA, GNAZ, IFI6, PNRC1, NBEAL2, CXCL1, GLUL, ATP1B2, ACSF3, RAET1E, PEX5L, NDRG1, PHLDA1, FBN1, GBP2, TRIM25, XYLT1, ADGRF1, MUC16, SLC6A14, NAP1L1, CCN1, C1orf116, ADCY6, PER3, PFKP, TC2N, RBMS3, TGFBR2, KLF13, CEACAM5

Column: iovs-59-06-33_s01.xlsx-Supp_Table_3-Unnamed_1
Caption: ≤ 0.05, we identified 436 differentially expressed coding RNAs (159 upregulated and 277 downregulated; **Supplementary Table S1**)  Click here for additional data file
Genes (91): C1R, IFITM2, CYP27C1, SPARCL1, ANKRD52, SLC2A1, LCN2, PPP1R3B, CFH, CLIC4, C1orf116, ARL4A, RGS2, SEMA6A, HLA-DRA, ARMCX3, TNS1, ENPP1, RAET1E, RAB11FIP4, CELSR1, GRAP2, APOD, IFI6, PER3, DLL1, MAOA, ZEB2, ACSS3, CELSR2, GALNS, ELF3, CNN3, CAPN15, DPYSL2, SLC6A6, STK35, XYLT1, CYP27A1, SFRP1, ALS2CL, PITPNM3, PLP1, TMEM184A, SIGLEC15, CACNA2D1, PMP22, TRAF3, P2RY1, CCND2, IFITM3, CEBPD, IGFBP5, LGALS9C, SOD2, SLC26A4, GALNT15, KRT6A, SOX9, GNAZ, OVOL1, SAA1, CITED2, ACKR3, ANXA11, A2M, VAPB, CXCL1, NACC2, CEACAM6, MUC16, ATP1A1, ADAMTS1, TIMP1, RRAGD, SLPI, KLF9, STIMATE, C3, CEACAM7, ARID5B, SLC9A7, IRX3, CYYR1, DPYSL3, LGALSL, NBEAL2, TSC22D1, ELOVL5, SLC6A14, KRT16

Column: iovs-59-06-33_s01.xlsx-Supp_Table_4-Unnamed_1
Caption: ≤ 0.05, we identified 436 differentially expressed coding RNAs (159 upregulated and 277 downregulated; **Supplementary Table S1**)  Click here for additional data file
Genes (32): GPR157, EPN3, VWF, ARHGEF4, STK35, ZMIZ1, WDPCP, QRICH2, TFRC, TXK, STIMATE, FGFR3, MAPK13, TULP4, S1PR3, GRIN2A, IL6R, GRAP2, TEC, CACNA1D, ADH7, MTCL2, PROM2, COL28A1, CDC42BPG, DOCK6, CPAMD8, PCDH1, PDE4C, RNF144A, ZKSCAN5, COL5A3

Column: iovs-59-06-33_s01.xlsx-Supp_Table_4-Unnamed_2
Caption: ≤ 0.05, we identified 436 differentially expressed coding RNAs (159 upregulated and 277 downregulated; **Supplementary Table S1**)  Click here for additional data file
Genes (134): RAB31, IGFBP2, SLC6A6, RHOBTB3, STEAP4, LIMA1, CACNA2D1, SRPX2, ARRDC3, MAP1B, ELK3, TNS1, MSN, TNFRSF21, DSG3, SNAI2, CYB5R3, PLK2, FSCN1, RBMS3, BICC1, C1orf198, ELOVL5, TIMP3, EHD3, DDIT4, IVNS1ABP, SOX9, PRSS23, TGM1, SUSD6, ACTN1, DPYSL2, SYNPO, IRF2BP2, H1-3, SERPING1, PPP1R3C, IRS1, TNFAIP3, DENND5A, CTSK, CD248, TMSB10, FIBIN, H3-3B, CYP2S1, SOD2, H1-2, STOM, TPT1, DEGS1, C1R, UST, CDK6, SLC15A2, SVIL, FHDC1, FBXL7, IL13RA1, BACH1, RPS19, ITGB5, VIM, CDC42EP5, S100A2, PDGFRB, HMGB2, STAT3, FMNL2, CCNI, ANXA5, SEMA6A, ZCCHC24, NPR3, TRNP1, TIMP1, CLDN1, F2R, CFH, SAA1, P3H2, LATS2, C3, LCN2, SOWAHC, PRELP, PLIN2, GPNMB, SLC2A13, FTL, NAP1L1, LAMC1, DPYSL3, CYYR1, NIBAN1, CCN1, STMN3, JCAD, LTBP2, IFI6, ARL4A, DUSP6, PRXL2A, TSC22D1, PFDN5, CEBPB, SOAT1, CNN3, PMP22, IFI16, ERO1A, P2RY1, GAS6, S100A11, ANTXR1, F3, COTL1, SEMA3C, FAM89A, CALD1, LHFPL6, VLDLR, ANO6, LYN, SLPI, DPYD, NDRG1, RAB32, ARMCX3, TGFBR2, ETS2, SLC16A2, HRH1

Column: iovs-59-06-33_s01.xlsx-Supp_Table_4-Unnamed_3
Caption: ≤ 0.05, we identified 436 differentially expressed coding RNAs (159 upregulated and 277 downregulated; **Supplementary Table S1**)  Click here for additional data file
Genes (23): PIK3IP1, GAS6, ID3, NOP53, CYP2S1, GMPR, SLC2A1, NOS2, RTN4RL1, DLL1, TGM1, BHLHE40, H1-10, DHRS3, NUPR1, A2M, FTL, TIMP1, FBL, C12orf57, EFNA1, NINJ1, KRT15
